Paper: PMC11106987 (part 4 of 5)
Source: Rummagene, which extracts columns of genes from supplementary tables. Genes are given as human symbols even where the study used another organism, and not in the table's order.

Column: 12885_2024_12367_MOESM5_ESM.xlsx-SP-RNAs-Unnamed_7
Genes (1863): TATDN3 SESN1 MACROD1 TRIM39-RPP21 PIWIL1 SH3BGR ABCD4 DCAF7 DDX20 ACSBG2 ALPK1 SLC25A26 ZC3H12A BCAR3 COL13A1 AAK1 P2RY2 EDIL3 SLC22A25 ELP4 SLC35A3 FLT1 STAT3 RGL1 NRBP2 SARDH FSTL4 MISFA RARB REXO2 TBC1D5 SEMA3C ALG1 GYG2 CATSPERB RPGR ZNF707 UNC5C KCNMA1 EARS2 GORASP2 RNF4 SFMBT2 UBR5 TYW1 SMPD4 TPR SV2B NRG1 LAT TOGARAM2 MEI1 PCBP4 TICAM1 ARHGAP4 NXT2 BRINP3 CA8 NEDD8-MDP1 LMO7 AKR1E2 CDKN1C AKR1C2 MOV10 PTPN9 AKAP13 FBXW7 RAB3C FAM110B THEMIS ANXA7 PIK3CD RSBN1L MNAT1 NEURL1 EXD3 GPR68 RBM46 UBE3D WDR25 ISM1 CWH43 BTBD2 PCBD2 HTD2 SMARCA4 OSGIN2 PLA2G5 SBF2 ZSWIM7 ZC3H13 IFT54 GOLGA6L2 SHISA6 CES5A HELZ SINHCAF RAD51AP1 PDE8A TSHZ1 C8orf88 KCTD1 ZNF100 C2CD2 MRPS31 ASXL3 SLC7A14 TBPL2 HNRNPLL RASA3 BFSP1 PECAM1 TNRC18 DEPDC5 TMEM130 GTF2IRD1 MCM4 NOCT ADARB1 CCDC30 DUOX1 MSI2 RGS22 SLC13A1 ANKRD18A NUP98 SPTLC1 GLYATL1 MNMIP1 POTEC ABCB11 GON4L CPEB3 PHLPP1 SEC14L3 MEGF11 RUMY4 TEX55 TRPC4 CNNM2 NFATC3 PIGU CHST5 ARHGEF10L GYS2 CPM ADCY7 SHTN1 ACYP2 NIBAN1 ARHGAP11B TEX22 IFT88 DMXL2 NET1 TC2N CBX7 NVL CAV1 PREX2 MPP1 KANSL1 ARRDC2 ATG10 RPRD2 EXT2 RPUSD4 ADAMTS19 KCND2 NT5C2 TLK1 INPP5D CCDC9B RPL34 BRPF3 MFN2 NABP1 ZNF365 PRDX3 CYP46A1 ANKRD65 CADPS2 MYO3B ADAM23 SYT13 ACOXL CEP83 PCBP3 CNGB3 TLE3 EML3 URGCP ARHGEF28 HDAC5 CARMIL3 RASGRP3 ALPL TMPRSS12 PLEKHD1 TAFA1 HTR2A MEIS1 MYT1L PARVB DNAJA3 FAM227A TMEM131 TMTC4 FGD4 RASAL1 FCGR3A CHD5 FAF2 PACS2 GABBR2 ZNF213 ZNF302 MAN2B2 UBR2 STIMATE-MUSTN1 PDCL SLC35E4 EML5 GANC NCSTN IL1RAPL2 ZNF224 ZNF705G HOMEZ ESYT1 BLMH AP1G1 TET2 FARP1 EMID1 RABGAP1L TLE2 IL1RAPL1 HIPK2 TESPA1 RTN4 AGFG2 PLA2G6 SCAMP1 ZNF221 CERS2 SNTG2 GNL1 BACH1 PRR11 ABL1 STAB2 LPGAT1 POMZP3 EVL F12 TOMM7 PIK3C2G PHGDH MKLN1 ZNF791 DNAH5 LYST ESRP1 RPS6KA3 AKAP6 NEO1 ELMO2 C3orf85 KIFAP3 FBXL4 FBXL7 SAG KIF12 KNL1 SPMIP2 DCAF8 SBNO2 DAPK2 VTCN1 RNASE11 TYR ZNRF2 ATG14 NSDHL SGMS2 CDK20 AKAP8L WDR47 BCAS3 EBF3 KCNC1 KIF13A THUMPD1 DCAF6 ITIH1 CUEDC1 RMDN1 MEGF6 STAMBPL1 MLLT3 CAV2 NTMT2 BRAF MOBP MTHFR PPL DOCK10 WNK1 NDUFAF6 FXYD5 MXI1 PPP2R5D FREM1 PLCE1 SNTB1 ITPKC RSPH10B2 HOPX GLI3 SLC38A12 EDDM3A TRIM73 R3HDM2 CNTLN ZNF557 PRDM5 BLM SLC5A1 GTPBP2 DLEC1 GATD1 NF1 PNPLA7 TRIQK COL14A1 AMN1 ZNF736 TEX35 TMTC2 RLN1 CSPP1 ANKHD1-EIF4EBP3 SCNN1B DNAAF11 EIF6 SLF1 SAMD12 PLSCR2 NFIA NPC2 SCO1 SORT1 KATNA1 ZNF823 MORN2 DNAH14 SUCO ZNF91 TRERF1 DAAM2 ZFR2 BCKDHA ACTN1 SEMA4B DYNLL1 COL8A2 NPIPB13 BDKRB2 NEDD8 SMUG1 CNGB1 MAP3K13 NDUFS4 CCDC91 SEC63 NDRG4 PTPN20 EEFSEC LARP1B PARN GATAD2B P4HA2 LEFTY1 TMEM230 ATP2B2 PANX2 NDUFC2-KCTD14 CNTN3 SDCCAG8 STIM2 ME3 ZCCHC14 SNX24 SLC25A23 TLR5 PROCR AARS1 TECR ETS1 F8 RASGRF1 OR5AS1 DHCR7 SH3D19 POLN SPAG17 LIMCH1 NUSAP1 SPPL3 NUDCD1 CBR4 SGSM1 LRRC20 PYM1 ZNF322 BKGD BRIP1 FKBP1A GLB1 PAPOLG PRKD3 TRPC6 TSC2 MTERF1 ZAN MAP2K4 HLCS AKR1C3 IREB2 TULP3 SRPX QTRT2 CNTF OSBPL2 FBN2 PKLR HGH1 XRRA1 ABCG1 CLASP2 ACTN3 MYLK4 CTXND2 ADCK5 LRP6 ABCF2 GDI2 DCDC1 KLHDC7B RFX2 ZMYM4 ZNF268 ANXA11 RNF125 CHM ANKHD1 SPHKAP GPBP1 SYN1 RBM20 TRIM39 JPT1 TMEM196 SLC34A1 NKAIN2 GMIP CCDC178 ACSM1 DOCK4 INO80D GNG4 HGF MIPOL1 VWA3B INKA2 SULT1E1 KITLG ABTB3 NYAP2 CYTH1 MYRFL MEIKIN EIF3E TMCO4 RNF212 ITCH TSPAN18 UVRAG CARMIL1 NCAPD2 CMTM4 TRABD2A STXBP3 CCDC171 SHPRH PPP4R4 CDH12 XG KDM1B KLRG2 CBLN2 TUFT1 UBE2M ZNF804B SRBD1 TMEM247 GRIN2B PRDM16 EFCAB6 ANGPT1 CS ABCA9 PKP4 JAK2 NAV1 CNOT4 KLHL5 MARCOL ATP2B4 NPAS1 TXNRD3 ATR ZNF354C PPM1H ATP1A3 QTMAN GALNT17 CDH15 MPHOSPH9 PRTG ZNF835 ACTL8 PLPP4 KIF24 CFTR ATG12 TLCD3B KSR2 SLC44A5 ASXL2 SETD2 BPNT2 EPS8 C1orf94 TRIM58 TBC1D3H PCDH9 PFKFB4 MYO5B FCGR3B VSIG10 PTK2 MUC16 UBE2L3 CCDC62 DYNC2H1 PLA2R1 DNAJC3 CAMK2G C14orf93 ARK2N ASH1L ADAMTS17 SMAP2 H1-8 PLEKHM3 R3HDM4 UPP2 COG6 LTBP4 ATF7IP DUSP19 GPR158 SACS SENP7 PRIMPOL TRIM16 POC1B SERGEF NTM PIGX RFPL4AL1 IGFN1 GDAP2 ANO4 NXF2B PTPRJ VAC14 EIF3A PLPP1 RAPGEF4 HOOK3 GPR39 SRRM3 TLN2 ENPP2 POU2F1 FAM13B WLS ARPP21 UNC13B ZNF679 OSMR OTOA UBR1 PHOSPHO1 HEATR5B TNRC6A SLC30A6 LUZP4 RLN2 GATB SFXN1 ANK1 RMND1 LUZP1 ACSL4 SLC2A13 MAPK8 TMEM200A CLIC4 SIGLECL1 TEX14 PDLIM1 TPTE2 PEX3 MYOCOS SLC7A5 GPR19 CDC14A PXDNL HS6ST3 RASAL2 MRTFB SNTB2 SARNP ZPLD1 CENPS-CORT RAB27B HERC2 TNFRSF1A ZNF85 OAF SUPT5H TBX15 RADIL NME7 FRMD4A NWD2 ADAMTS12 ING4 GNA14 KAT6A CUL4A ASB10 IFI16 LRRTM4 PTPRR IQGAP1 ENC1 NSL1 DNM1L RALGAPB SV2C HFM1 ATP6V1D OSBPL3 PTPRU CEACAM5 NCOR2 PRAMEF6 ARMC9 IL6ST LRRC2 RPL11 DNAH8 F13A1 PPM1K AGBL1 KIAA0753 UGT3A1 ACER2 GCNT3 FREM2 TMEM132E NELFA TSPAN8 EDA2R CDK12 OSBPL8 RAC1 TBXAS1 ZNF433 SLC16A7 TTL CEACAM1 SERPINB5 C4B ADGRV1 RAMP1 CFAP100 OBSCN CLYBL ITPK1 PDE3A NPIPB3 RETREG1 ECH1 MEMO1 GRK3 IFT140 ANK3 COA1 ATG4B HSPA13 GNAT3 CLEC2D ELAPOR2 COX6C ECHDC1 COL26A1 PROM1 BFAR TRIP11 M1AP GCNT1 CCT8 CORO7 NUP93 PRAMEF27 HLA-DRB5 TMCC3 ZNF846 SEZ6L2 PAWR EPHA6 CCR1 GRAMD2B C1GALT1 NELFE ZNF425 RPS6KA2 PRPF19 RNF135 CCNQ PCDH11Y APOLD1 TTLL11 IGF2R ADCY1 STOX2 ABCG2 NRP1 ENPP1 SACM1L SLC12A8 CTNNAL1 SAXO1 TNNT2 GIMAP1-GIMAP5 UHRF2 CHD1L ARHGEF38 DOC2A SLC39A9 PNPLA6 ABCA8 TTC7A ONECUT2 CFAP53 BCO1 SLCO6A1 CHST12 PLXNA2 ADCY2 GALNT13 MRPS35 SPIRE1 ZNF217 TMOD1 HAUS5 GREM1 GNB4 TICRR RASAL3 OSBPL9 LAMP3 ZNF710 IGFBPL1 ABLIM1 CCDC38 ETV6 SNX16 NDUFA9 GATAD2A ENDOD1 OPCML ADAM19 HDX GLRA1 RANBP17 OR2M3 RBFOX3 RNLS LDB2 SNRPD3 SETDB2 TBC1D2B NCOA3 BCL2L2-PABPN1 KDM3A TTBK2 ASCC2 FAM117B CTBP2 RPL37 PPT2 KCNH1 TMEM167A NDRG3 LRP11 TRPM2 RUBCNL CEP350 MYBPC2 DDAH1 DDX31 TNC ANKIB1 MMP2 PTPRM KLF12 GIMAP1 DOCK3 TSNARE1 MFSD2B MARK2 ENOX1 KHDC1 AK8 XBP1 TRABD2B KIF3C CDK11A GPR55 LOXL2 PHF21B RFTN1 GGT1 TMEM231 PARVA PCYT1A FAM53B SH3GL2 CLSTN2 APPBP2 BORA SOSTDC1 DKK2 RIPPLY3 PSTPIP2 DTX1 ALDH1A3 EGLN3 MYL2 MMP24OS RNF216 TBPL1 REPS2 MTMR9 ANKDD1A KCMF1 ANKRD33B RGPD2 APTX COL8A1 NIN CALCB ANKRD11 FAM171A1 PRDM9 VRK3 PAX2 CFAP107 LINGO1 RBM44 WDR7 AGBL2 YY1AP1 PLA2G4A CYTIP ITGA3 RNF169 ZNF705A GRM5 COLQ SMIM14 GHR TMEM108 TREML4 FAM107B ROR2 FAM184B CRTAC1 PPP1R14C TBC1D4 SOBP TAF6 RTP4 GARNL3 CYFIP1 CORT UTP14A KCNH7 EVC2 MRC2 AGPAT3 MAML2 TRIM71 KCNK13 MT1B HDHD5 VARS2 COL17A1 THAP4 ANKRD6 TAFA2 RAD51B EYA2 EXOC2 PRR16 ARPIN-AP3S2 TMBIM4 EBNA1BP2 RALGAPA1 NEDD9 COQ9 UST RNF149 CAST VEZT SLC3A2 ANKRD30A DNHD1 GALNT7 PXDN HNRNPH2 CHFR TUBA8 PSEN1 TAF7 HPSE MFN1 IGFL2 CORO2B TMED9 PFKFB3 SYT2 MAN1C1 LARGE1 VSIR SGPP2 ACIN1 APOL4 DPT CCNL2 POT1 CNBP YWHAH ODAD1 GRM4 ARHGEF33 GABRB1 PSG8 FAM174B TPO WFS1 JAKMIP2 ZNRF3 LMOD1 NTNG2 CSTPP1 PHEX TRAPPC5 SDR16C5 MDM2 LAMA5 FMN1 DENND2D PSG5 DGKG ADGRL2 CRIPTO PIP5K1B MYO1D PGCKA1 GRID1 SF3A2 IL10RB BEND7 LNPK DET1 NBPF20 SMYD3 AKIP1 FHOD3 PCK1 FAR2 ALDH1A2 FYN SKI SLC25A21 KCNJ5 WIPF1 PDSS1 BABAM2 SGCE BDP1 SAXO5 BMPR1B CLASP1 GTF2I RAP1B GYPE PALLD CYP3A7-CYP3A51P TTC21B TMEFF2 LITAF AOAH PLD2 CD36 FAM9B ARCN1 TCF7L2 NBEA NPIPB4 SNX6 SIN3B SHANK2 COL6A6 BANF2 METTL16 FBRSL1 PDPR POLD4 TRPC5 FAM194C SLC9D1 DAB2 NOS1AP MRPS27 RBPMS GALC YBX1 ROCK1 MGA ST3GAL3 ZNF506 AKT3 WDR44 DDC CFHR5 KCTD15 AGAP1 CSRNP3 CPNE4 WDHD1 CORO2A RNF215 ZFP91 TNIK ADAM29 A3GALT2 KDM4D ATM XYLT1 MAST3 CLIP1 DPP8 CLDN7 LAMC2 PRDM4 NALCN CLEC4A EMCN SLMAP TMIGD1 UNC13A MYPN C14orf132 ENO1 UBE2Z HAPLN1 SIGLEC5 IL33R DNMT1 FCHO1 SLC22A16 PTPRE TMEM135 RNF111 LEKR1 MGAM C1orf87 CCDC187 CAMKMT HERC3 ZDHHC20 VWF ADGRF4 C9orf153 ABHD17B TRIO KIF16B NDE1 SCARB1 RGPD3 OR4D9 KCNK17 PC STARD5 EMX1 TMEM163 BBS9 PMF1-BGLAP SMAD4 VPS13B UBE3B MEIS2 TBC1D22B GCOM1 RPP14 DTD1 SLC12A9 CDC123 RAPGEF1 JOSD1 TNRC6C MICOS10-NBL1 GSTM5 SCML2 RSPH6A SLC35F4 PLXNA4 ATP2A1 HECTD1 SLCO1C1 SMAD1 CCDC69 RGP1 FAM117A PRB2 FPGT-TNNI3K NFAM1 CCT6B ZNF227 EEIG1 PAPPA2 BLOC1S6 TRPM3 CACNG8 CLTB LRCH2 KALRN SPATA9 TGFA MYH2 PPP1R36 TDO2 NCAPG2 PHGR1 CYB5R3 SLC2A10 FIGNL1 ADAM9 MGST2 SUSD5 ICE1 CUL2 HMCES HNF4A PTRH1 NECTIN1 CD79A SH3BP5 ZNF804A CHAT SCFD1 USP43 FZD6 NLN SHC4 ITFG1 KIF19 ADARB2 C2orf42 FGF12 INTS14 CACNG7 AFF1 GRIA2 GTF2H4 CNTN5 RASSF3 CES1 RRM1 MLLT10 ZC3H18 GRIK2 RPL36A-HNRNPH2 BAIAP2L1 MAD1L1 GBF1 TMEM117 INSC KIF21B PRSS2 EGFLAM SCMH1 SNX27 KLRC4-KLRK1 EPHX1 TCP11X2 CDH7 SRCAP ZNF780A ADCY3 DNAJC9 PMS2 DSCAML1 FRYL MYH3 TFEC TSC22D4 COL4A3 HAUS8 DOCK2 CCDC50 FSHR PIEZO1 SWT1 SERINC1 PPP1R12A TMEM221 SYNGR4 RBMS2 ANKRD44 MYOC KANTR IGSF9 SLC43A1 CBL SCFD2 CNOT10 KIF1C RUFY1 KCNAB1 LAMA4 NIPA2 NOC2L NDRG1 MTHFD2L EPB41L3 COL28A1 DENND2C KRT86 SKAP1 SMIM34 UBE2E2 ACSS1 PCSK5 ARHGAP6 CNKSR2 GLCE CSGALNACT1 SLC25A19 TMTC3 SLC4A3 CTNNA1 CRMP1 RBM5 ATG2B NKPD1 RASA2 GPHRA NRF1 KCNIP2 ARSH MPHOSPH6 GTF2IRD2B FOXN1 F10 NOSIP ZNF462 RNF17 PYGL AIM2 POLR3C SPEF2 PELP1 LGALS3 CCDC15 PPP1R10 PTPRQ TMEM63C CEP170 PDE6D UBN2 SH2D4A KCTD8 PSG9 HEATR6 MSRA UNC13C SCEL ARHGAP32 MOB3B DGKB DDX6 CFAP96 RIMKLA GRPEL2 MTUS2 PSIP1 OSER1 KCNIP1 EPHA4 PTPN14 SP2 SH3RF3 CCDC149 MSR1 GM2A CDC42BPA STIL CARNMT1 ZNF624 CORO7-PAM16 VAV3 EOGT COL18A1 SUPT3H WNT9B MKRN2 DTWD2 TSBP1 PTAR1 UBR3 ZFAT PRIM2 MED16 PRDM11 SH2B1 CNIH3 ATAD3C GDA TAOK3 NECTIN3 LIFR GABBR1 PPME1 SPATA16 BICD2 GNPTAB PARP4 PDE11A HDAC8 MAPK4 SLC13A4 DNAH1 SOCS6 ELMOD1 CHDH ATL2 USP13 EPB41L4A HS1BP3 CYS1 BTBD8 RNF24 ALDH1L1 IFTAP VIRMA EP300 LUC7L AP2B1 LPCAT2 KCNQ1 TSEN15 MEF2C ADK DISP1 AXIN1 FCHO2 EHF CATSPER3 AMPH FOXJ3 GPATCH2L ZNF587B XRCC3 OPRD1 ENTPD4 PLAA ZNF83 KMT2E ACTR3C GREB1L AFAP1L2 PHF20L1 TDRD9 CYB561 VGLL1 SYNPR SIPA1L2 ATRNL1 CHD7 KCP TMEM120A PELI2 SLC2A14 NPIPA1 RNF126 SAMD4B POU6F2 VEZF1 LTBP1 SLC9A9 CLIP4 TENM3 COL25A1 MEGF10 SFTA2 KANK1 C17orf100 GABRA2 FBXO22 SPATS2 ATP13A4 KIFC3 C8orf34 PDE1A KCNN4 CLNS1A PCLO TDRD3 TTC27 MARK1 CDK14 PSMD13 CD96 ARHGEF7 NOTCH2 FSIP1 TRPM6 SOS2 ZC3H10 CAPRIN2 CCDC192 GREB1 GGA1 EIF2B1 UGT8 SEMA5B MORN1 SLC26A7 UBXN4 TTC28 SAFB ILKAP ANXA4 SLC46A1 OSBPL1A PRR5L SYBU DTNA RPA3 QRICH2 TECRL MICOS10 TBC1D16 ZNF318 OGFRL1 SLCO3A1 LRRN2 PARP9 PRSS12 PDP2 MEPE EPSTI1 NPEPPS GLT8D2 HMCN1 KIAA0513 FLVCR1 STX3 SLC22A15 MTMR12 AGTPBP1 COX10 MRPL20 AEBP2 MLLT1 RNF6 HLA-B CATSPERZ NFASC AGPS IMPG1 FANCC AFAP1 TTYH2 DIAPH2 CHD6 DNAJC17 HCRTR2 PRKAR2A GOLGA5 NFIC SORCS1 CHRM3 P4HA1 C4A TMCC1 AMH TINAGL1 DOCK5 PTPRG PEX26 DDB2 TNN DISP3 KCNK2 ZBTB38 BICC1 TSGA10 MAP3K4 TCF25 MAP3K19 FLT3 GRIK1 LDHC ATXN7L2 MYO18B PLOD1 SIK3 BORCS8-MEF2B RIPOR2 GALNT8 RELN GRIK5 TOMM20 BCLAF3 ZNF143 CCND3 AADACL3 BANP KCNE4 ALK UPF2 TSC1 RUBCN KLHL25 AKAP12 KEAP1 BNIP3L NSG2 ESPN PABPN1 ITIH4 NTN4 UBASH3A CCDC92 GCNT2 MEF2A ATOX1 ANKRD36 KCNT2 CHL1 SEL1L2 GMPR GRID2IP KAZN STX16 SNX9 AKAP3 PDE4B GAP43 RHOBTB1 TWIST2 KDM4B ARMC2 CAMK2B LRRC23 PTPRZ1 KBTBD2 PSEN2 ALDH16A1 GRIK4 MED24 IL18R1 MPC1 DYTN RPTOR BCL2 NUDT9 CATSPERT LGALS9C REEP1 GOLGA8S PSMG2 SIPA1L1 COPS7B GRK1 ZMIZ1 CROCC2 PYGO1 DDX60L LDLRAD3 SLC17A9 SLC38A1 LRIT2 ATP6V0D1 HERC1 SLC8A1 DHRS9 ELAVL1 GARIN5A SLC26A5 MTMR4 GOLGA6L1 EEF2K SENP3 OSBP2 LRRC8B AKAP9 ELOVL3 PPIP5K1 MAP3K7CL SCGB2B2 ZNF385B FANCD2 PKHD1 GAS7 TBC1D14 ATCAY TMEM192 KLRK1 BCAP29 MYO16 GRIA1 C12orf60 MTO1 ADAMTS9 VWCE RTP5 CFDP1 SERPINI1 FERRY3 CDKAL1 PTPN4 ADAMTS7 SOX11 GSDME RFX7 EXOC1 ANP32B KDM2B C20orf141 MTUS1 STXBP6 AVL9 GUCY1B1 OCA2 STIM1 TULP4 STPG2 ZNF496 TTC7B MACROH2A1 CECR2 FBXO41 EIF4B MGAT5 CRYZL1 GALNT18 ZFP64 SNAI3 LATS2 ATP6V1C2 CHD8 STAP2 RAP1GDS1 PPM1A ZNF573 HNRNPC DDX4 ADCY5 CPXM2 TSPOAP1 SLIRP CEP63 HDAC4 VPS33A BCL7C UBE2U PLAG1 GPR137C INTS4 ZNF189 NOMO2 CCDC87 TPM3 GLIS3 SYN2 XPC THRAP3 LAD1 CACHD1 ADGRE5 MAPK3 CD5L PLCB3 VKORC1 SIRPB1 CSNK2A2IP ZNF287 NWD1 GFM1 CYSLTR2 C19orf18 CLDN14 SNAP25 NEK1 GOLGA6B WWTR1 NEDD4L MICAL3 XPO4 SLC25A2 MLIP DHX34 ZNF205 SLC17A6 SLC16A2 PPP6R2 LYPD6B GPR156 LRRC72 PKIG TXLNG DHRS7 ERC1 SMARCAL1 SLC36A2 BIRC6 DEMA1 WDPCP MGAT4C HOXB13 SHROOM3 SP140 C1QL4 MSH5 ZNF609 PEX1 ATP6V1G2 COQ5 SORBS2 NCOR1 CDH6 CD55 NCAM2 BLCAP KDM4C ACBD5 PLA2G7 VSTM5 CACNA2D3 RGS17 OPN3 AR INTS3 LIN9 ERICH1 ZNF292 OLA1 KCND3 MEF2B EQTN DSP URGCP-MRPS24 ARL17A PDZRN3 SIPA1L3 ITGBL1 IL6R CPA6 TRAPPC12 TJP3 ANKRD7 TDRD5 CHST7 CLEC16A SPHK2 SPACDR SLC43A2 POLR3H TIAM2 ADCK1 OR2G6 CTXND1 PIK3R2 TMEM260 SLC2A9 PTPRA ATXN10 RHNO1 KIF15 HLA-DMA PMF1 CPLX1 PLCL1 MBTD1 KAT8 ANXA6 EZH1 RPS13 MEP1A PDE7B SPIN3 IFFO2 SLC52A1 ZMAT1 VASH1 RRM2 ITIH5 MAP1LC3A HTT R3HCC1L TENT5A TMEM182 COL19A1 HYDIN SRGAP2 PRPH2 OTUD4 ARB2A STIMATE PSMF1 HECW1 TEK DNAH12 FNTA ARMC8 ZNF512 ADGRG7 TCEA3 DPP4 RNFT2 PRICKLE2

Column: 12885_2024_12367_MOESM5_ESM.xlsx-SP-RNAs-Unnamed_9
Genes (1732): GOLGA8B ZFAND6 OXSR1 OR4N2 RTN4RL1 TLK2 CALU RUNX2 SFXN5 CCDC157 ENKD1 SLC17A8 SBF2 VIM CYP4X1 USPL1 CEP250 PAX3 SDHB RNF125 SEZ6L2 BRCA2 CCDC144A FOXM1 GLB1L2 CYP20A1 RIC1 ADAM32 LHFPL1 BBS1 SMARCA2 SERTAD3 OR2T27 HLA-DMB TBC1D26 PCNX1 LSM7 FYN BMPR2 BTBD8 NELFA RABEP1 HS1BP3 RTCA CRABP2 UCHL3 ATP11C CNPY4 CSNK1G2 TCTN2 FKBP6 PPP4R1 USP44 CCNJL ZDHHC21 CCDC150 NECTIN3 UHMK1 H2BC9 SNRPD2 PGAM1 EXOC8 SDSL TMEM200A COPRS NCCRP1 GRK3 RASA2 ZNF433 ANPEP PHF6 IFT80 ZNF354C TCAF1 STX10 FADD TTLL7 KATNAL1 OSBPL11 ZNF627 GNB4 GDPD2 BCL9 DDHD1 SCTR UBA3 FCGBP LRRC39 TMEM132C BTBD10 PDPR RCC1L HMG20A GPR75-ASB3 FCGR3B ALDH1A1 NPNT PCMT1 DENND2C BSDC1 ZNF506 TRPV1 TLCD3B SLC12A6 NHEJ1 TMEM143 BIRC2 PLEKHH2 CLCF1 ADGRV1 EPB41L4B CHSY1 PAMR1 DDX25 MMP17 CSPG4 PCBP2 ZKSCAN8 SYT4 ZSWIM5 PRPSAP2 SLC75A1 MTM1 TSPAN11 MKX MYEOV OSTM1 GNMT IFI6 MAST2 CYTH1 HCN4 SLC23A2 PLEKHA8 PXK MPDZ LYZL6 ALOX12B SLC41A1 TLE2 CHSY3 KIAA0930 PDZD8 VRTN RPS15 RPS6KB1 KRT23 DENND5B CDKL4 KCP PDIA5 SARM1 CENPU CD164 AP1G1 NEDD8 PPM1E TFB2M ADGRB2 DNAH8 ZNF565 TOGARAM1 AJAP1 CD163L1 MYBPC3 ZNF267 NPEPPS ZNF707 TMBIM4 SLC35F4 MTHFD1L HYAL3 IRF2 CLIP1 NACA ADCK1 PPM1G CDK17 SLC67A1 PPP2R1A B3GAT2 ANKRD62 ZNF610 ZSCAN29 METAP1 GABRG1 LDHB PELI2 SGMS2 PARP11 HTD2 TBCA DPH5 P2RX4 BCL2L2-PABPN1 CCDC149 CHIT1 LIPH TMEM200C NOP14 FCGR3A LRP11 EFCAB5 AGPAT4 SH3YL1 DENND4A PIP4K2B MTSS1 PDS5B COPG2 PSMC6 DNHD1 LIN9 FCRL5 FSHR LRRC56 KLHL13 SLCO1B3 POLK STARD4 ZNF582 REV3L DYNC2H1 BLOC1S6 MEF2A EPS15 POTEE KRTAP4-9 CRLS1 HDHD2 ABHD14A MYCBP CASZ1 ABHD14A-ACY1 CEACAM6 GLYATL2 MYCBP2 AGBL2 PACSIN2 SLC31A2 S100A13 BMERB1 TAF1B TAF6L CYBRD1 PRCD KL C2orf80 CA5A GC B3GALNT2 CSTF3 CACNG7 IGFL2 CAMK2B CERK ARMC8 FANCD2OS SEC22A TEX29 TFDP2 KISS1R CREB1 RNF128 CPA2 HERC5 TRAF2 MRPL37 ZNF28 RYR3 NSG1 CAV3 ARL8B NR1H3 PUS10 POLM PLAGL1 BCKDHA MANBA TEX35 AGO2 BOD1L2 CCDC12 VAT1L COL4A3 WDR33 SGO2 PRSS54 NUTF2 SLC25A28 SFXN1 BAZ1A PGRMC2 SYNM ABCD2 SPEF2 UBE2F TRPC7 ASB2 TNIP3 STK17A TMTC4 TPGS2 CTCFL C1orf159 CBX7 ZNF609 CFAP70 TDRD12 CD109 DHX15 TERF2 LYN TBC1D23 TOM1L2 HADHB CHPF KRT75 ACOT13 OLFML1 MCU SLC22A23 CD34 SLC12A8 ZCCHC24 SEL1L2 CLP1 CRACDL CENPS-CORT EIF4E ECT2 RUMY3 EFCAB3 SCARF1 CD38 PIK3C2B NLK RFT1 PURG ZMIZ2 ZC2HC1B CYP2E1 FHL2 F13B CDKN1A CLSTN3 OSMR KCNAB1 MAPT AP4E1 NTN4 EIPR1 CFHR1 NKAIN1 NPIPA5 MZT1 PPP2R2A LHFPL5 TMTC3 SPATS2 STIMATE-MUSTN1 ZNF100 TAF6 AP3B2 USP24 ZNF587B LNX2 C19orf38 POLR2F CHD7 CD40 DENND2A KCNT2 SCAMP1 FOLH1 C10orf143 FAM53B FSTL5 EHD2 FIGN R3HDM4 CSNK1G3 MCM2 SRRM1 LETM1 ENPP3 COL4A4 GLIS3 SEC63 SSH2 PGBD5 ATP11B CAMK4 MTERF3 IST1 PKN2 ALG1 APC PRDX2 PLCD4 GOLGA8O FGF8 PPP3R1 KCNJ3 B3GLCT RSPH4A CERCAM KDM1B SGIP1 NCR3 IL12RB1 PREP SPATA32 ARHGEF6 DNAH1 VIT HMGN3 RBM33 LYPD8 SPMIP2 GALR1 SIGLECL1 ZSCAN2 ENTHD1 VPS13A MB TBC1D3E THOC7 IFIT1 LILRA4 PHKG1 TAC3 MRE11 SAMTOR MTHFS PIAS1 ARCN1 TIMELESS PCYT1A TRIM9 CYB5D1 SLC20A2 BTRC IQGAP3 CCDC102B RIN2 NOS1 ZNF347 OIP5 WRNIP1 RIT1 CAMK2D AKR1C8 IMPG2 LMTK1 ABCB9 CS COX7B2 REPIN1 HIPK1 MS4A1 NGEF MAML2 SCARB2 RHOQ GOLPH3L ZNF724 NCKAP1L MSRB3 NOL12 MICAL2 OR4D9 COX6C CCDC38 COL6A5 EPOR FBXL2 PECR CD8A PFN2 RXRA TFEB LURAP1 FILIP1 DNAI2 STAG2 SPHKAP OSBPL3 TINAGL1 ZNF710 TXNL4B NOSIP ARHGAP8 ARHGEF9 MAP7D2 PCNX4 SIRAL1 SSC4D COL8A2 NUP153 FCRL3 PAK6 PARL NPIPB5 CSRP1 UVRAG ENSA ASGR1 HDAC5 KIR3DL3 KCNU1 CEP350 HORMAD2 SCNN1B SNED1 ZNF841 TBX20 ABCA7 RCOR3 GRAP2 ASXL3 LTA4H PDLIM3 SV2B MLXIPL TTLL12 C12orf75 TYR ABCC1 LPIN3 CD2AP ENTPD5 LPCAT4 USP42 UBE2Q2 CYS1 CCDC66 IFIT3 DBNL TEAD2 WDHD1 SLFN11 PRSS23 ZNF653 LRRC63 PCLAF PABPC1 UVSSA MORC1 EPB41L1 EIF2AK2 ADGRF1 ITGA5 VAC14 ISOC2 SPIRE2 GOLGA8A CLCN7 VXN NBR1 PLA2G6 RAB11A BDKRB2 SNORC KCNB1 DARS1 CCDC190 CCBE1 CYP4F2 OR4F17 DMRTC1 RCSD1 HNRNPC RILPL1 ADCY8 KLHL27 VPS45 MRPS26 AKR1C2 NINJ2 FKBP1A ACTB BZW2 SRBD1 RBP2 TTC23 SGSM2 BCAS3 ENG GNAI3 SUMO2 SULT1A2 HLA-C COPZ1 ARPC3 POFUT1 ARFGEF1 POGK UTRN CERS5 CARD9 TMX2 INSL6 KLHDC1 C6orf132 PHF21A SYBU NADSYN1 CDC5L DNM1 MARF1 CYP4F12 CHRM5 SNTA1 RPL36A-HNRNPH2 FAM222B SRP72 NPTXR GPATCH8 TMEM70 ATXN1L ZNF268 IKZF4 SENP3 SGPP2 ZC3H11A RASSF1 RAB27B HSF2 ZNF519 SYCP2L FILIP1L KCNT1 ZNF226 KDM6A PTPDC1 STOX1 WSB1 PRKCD MST1R PNPT1 SLC25A21 POGLUT3 LY6G6F-LY6G6D CTHRC1 NPHP3 IQSEC2 ELAVL4 CRIP1 NREP ULK2 TMEM79 SLC26A4 PIH1D2 AKR1B10 COPS2 PRKCSH TTLL1 MPPED2 EEF1G ALDH16A1 KRT86 MADD LAPTM4A GPM6A RBM28 RPP38 AADACL4 MYZAP CFAP74 GOLGA6L1 ZNG1B KCNK4 LRPPRC PRKAR2B IFT27 STEAP2 SPDYE1 MTCL3 ZNF500 MRTFB SYT7 COL10A1 VEZT BARX2 PSMA8 GDPGP1 ISY1 IQSEC1 FBLN5 PLAA RBM42 PLXDC2 UNC93A PPIE TMEM106B NUB1 STIMATE ABHD6 PDCL2 MMP24OS GZMK RCAN2 MMP20 PIK3R3 ZNF112 MAP9 CBL BCCIP FPGT MITF ZNF250 TP53TG3F GLOD4 CCDC3 PHLPP1 FBXW4 XIAP SEC24C CMPK2 BRINP2 FRMPD2 BICDL1 PRRC2C QTRT2 CIRBP PI4KB CELSR3 ZNF445 CRMP1 ABHD8 CYP3A43 C1orf226 ARSK SARS2 STARD3NL TPPP2 UBR7 SIGLEC12 CPSF4L GAB2 IQSEC3 ATP5F1D EPB42 TRAPPC11 CORT CCKBR USP8 CCDC92 CNTNAP1 LMNB2 PAH LRRC47 XPO1 PKP1 ZDHHC8 SMG5 SFMBT1 SAMD12 ATG2B SLC45A3 CCDC122 MYO19 RBPJ USP43 TEKT1 CYTH2 AGBL3 PPARG OR4X2 JAGN1 SMAD3 COA6 ABTB3 POLR2A NPIPB8 ZNF366 MGRN1 ZNF274 LDB2 MBTD1 TEK ZNF174 WDFY4 FAM221A ACTN4 EBF3 UBR4 AFF1 PMF1 SETD5 MICOS10 TENM1 PRKX ACAD10 CIB2 AVL9 TCF20 FSIP1 ZDHHC11 GFM2 TTL CD46 GLB1L3 ZNF235 CYP4B1 ZNF613 GPR180 FBXO21 MTR EFCAB6 UTP25 ATP6V1D DRC10 BCORL1 ZFR2 PYGL KCNN2 VPS54 STXBP3 DNAJC13 CELF4 CACNA1G POU2AF1 SPMIP7 USP31 UBE2H ZNF660 CEP85L PLCG1 RSRC1 JAM3 BBS2 CCNA1 NPAP1 COL17A1 PGAP3 ZNF280D CERKL ACTR6 C5orf47 CLNS1A KCTD18 TSPAN8 TMEM182 BTBD17 OR7D4 UPF2 KLHDC9 ZNF583 GEMIN5 RGPD4 RRBP1 IRGC HR DIPK1A CILP OLFM1 ZC3H6 SGPP1 RPS9 LY6G6F NDUFA9 PSMA3 PIK3R5 P2RY14 TMEM245 ERMARD BIN2 KDM7A AKAP13 ZNF585B DYNLL2 HSPA4L TNFRSF21 RUVBL1 CFAP92 SLC6A16 GNAQ SPPL3 PXN RHBDF1 PDE8B SH3RF2 DCBLD2 DRAXIN GALM HOOK3 GCOM1 VANGL1 SPTLC1 ELL KIAA2012 CRYBB3 BSG ATP2B3 FRYL MEGF6 DNAH9 AOX1 GMCL1 ACLY PCBP4 KDM1A TULP3 FXYD6 ARHGAP18 INTS3 AK4 FAR2 C2 USP32 IL22RA2 FBN1 TBXT ATP13A1 TMPRSS2 TENM4 ZDHHC11B ZNF92 MED6 SRGAP2 FANCC TMEM63C PHF21B HPCAL1 CD70 ARL13B VTCN1 CHID1 KIF19 VCL MLF2 TBCCD1 SCN4B CNTN3 NEK1 SERPINI1 HPS4 PIP4K2A CABP1 TRIM16 GRIK5 PARVA CAPN3 SLC52A1 ZHX2 SPATA31H1 CEP126 TICRR SAA2-SAA4 TDRD9 VWC2L HEATR5B TEKT5 ZNF264 UBE2QL1 ZNF365 ZNF551 TRIM2 ZNHIT3 MTUS1 SMAD7 ZNF208 KCNMB4 ASB10 PNPLA2 XPO6 IRAG1 FAM76B ZNF658 SCIMP TBC1D7 TTR CASC3 CDC73 COMMD1 USP33 UBR5 COG1 GBA2 DDX47 DNAJC6 IL5RA TRAPPC5 ABHD2 KIF21B CCDC43 SLC3A2 RRH SPAG7 SLC11A2 PLPPR5 GREM1 ATP2C1 CLASP2 DLG4 FAT4 HS6ST2 SPAG17 KIAA1614 ATXN7 NTRK2 FNTB FAM13A ZNF254 PHF14 FDFT1 NKD2 CNKSR3 TPRX1 FIGNL1 C9orf85 SMAP2 GABRR3 CUX2 USP14 SSUH2 DCTN5 ADAMTS18 SYTL4 DVL3 RRM2 RPS6KA1 ZNF215 PRKAA2 SLC39A10 NETO1 PRRC1 CNST CRHR2 GLP2R HINT1 FAM163A CD302 AIP MACROH2A1 LAD1 SULT4A1 L3MBTL4 SFT2D2 RPP14 ITGAM SS18L1 BCAR3 DCP1B ADAMTS19 LTV1 HHIP KIFC1 TUBB8 SPEG SNX15 F11R CHD1L PFKFB3 RNF103 LIPN CTTNBP2NL OR7C1 THEM4 PASD1 ZNF23 MAPK6 GNG12 FOXO3 PAN3 DCAF8 CYP19A1 NTRK1 SPINK6 INTS15 ATG16L2 NCAM1 SLC2A13 SGTB GGT5 NBPF1 CPEB1 ELAPOR1 KCTD16 FLNA SAR1A PIGK ZBBX SERINC2 RPS4Y1 NDUFB4 TNFSF8 KLF3 KCNJ6 TGM7 DCPS PRODH GABRA1 LONRF3 VCP CCDC169 SART3 SVIL BMP2K PGLYRP2 SKOR1 LSG1 ZNF205 ETV6 LRBA EPHA7 FBRS WDR47 RAP2A RAB4B ADAMTS10 ZIM2 EPRS1 ARMCX5 POM121 FLVCR2 ACAD11 KIF6 SARNP IKBKE COLEC12 RALY CA11 BLNK MLLT10 LONP2 TMEM168 PDE10A TRMT11 ZNF197 SLC5A1 A2M LNX1 KLHDC10 SLC14A2 MED28 CHM PGGHG DHRS3 FAM120A LTBP1 SIM1 MFHAS1 SCCPDH PCDH12 PPP3CC NOTO MROH2B GPR137C SLC35H1 DEAF1 SRC ATRN MBOAT1 CFAP161 KLK14 AGAP4 ATF6B NEDD8-MDP1 PLS1 CASP3 RNASE11 PTPN7 ELAPOR2 ARF3 ZBTB43 KHDRBS2 PABPN1 SIRPA ZRANB2 RAP1GDS1 PHF12 LRRN1 TMEFF1 ROS1 MED14 COQ8A DTHD1 KIF18A SAMD3 ZDHHC6 CACNA1S PIGN CEP170 SKI PRPF40B POFUT2 ATF1 VGLL3 CHIC1 NOL4 SMTNL1 EVA1A ATPAF1 SCOC FANCE ARNT2 COL16A1 AOC3 KIF1A FNDC7 CSTPP1 AVEN ARMH4 NR1H4 KCNN3 TMEM95 FNTA PPEF1 MBD3 PIGS MCTP2 FBXO4 KCNK13 DDC ZZZ3 NFATC3 CCDC148 TUFT1 C2orf69 SETD3 ENOSF1 CERS1 KIAA1958 RAB18 ZNF512 SNAP91 GUCA1A ZNF730 SP2 ZNF823 PMIS2 MYO16 PUM1 ANKRD36C LAIR1 EIF4B CLDN16 FANK1 MAPK13 C7orf57 SLC46A3 ZNF718 R3HDML KIF16B MORN4 SFTPA2 PPIH TUBGCP4 HSP90AB1 AMFR CYFIP2 ZNF229 PCDH10 MREG ZNF655 PIP5K1C ADSL TMEM204 CACUL1 CTPS1 SERINC5 ABCC6 NFIB NHSL3 OR11G2 FAP MAN2B1 KLHL42 SYNPR GLYATL1 CLU CPLX1 EZH2 GRIK3 MGLL PMS1 DNAI4 SETDB1 CDC45 NCOR2 FBXO43 FBXO22 PSKH1 EFCAB14 STS METTL6 HAUS8 NEK10 STK38L GMDS MCFD2 FXR2 STX16 SERTAD2 PCIF1 CCDC200 ATP6V0D2 RSF1 ZNF160 ATAD2 DDB2 CERS3 MFSD12 TRPC4 BTG4 TBKBP1 PPIP5K2 RNF44 ZW10 LYRM9 SQLE TMC8 ZNF91 EPS15L1 CLN3 ARHGAP45 FER1L5 TNFRSF10B CIT USP45 ADCY1 MICAL3 CPNE3 EXOC1 GLTPD2 CATSPER3 YIPF4 TMEM106A PRKRIP1 PLLP HIF1AN WSB2 SYT6 PRSS2 SPTBN1 TOX GIMAP5 RASSF8 SFRP1 MARK3 ACVR2A HOMEZ ITPRID1 ZNF705A VAV2 BTBD16 CTNNBL1 ACER3 ZFYVE1 RBAK-RBAKDN HDGFL3 BRF1 MCF2L2 LTN1 MSANTD3-TMEFF1 GLS EED CD44 RTN2 OR2A5 ZNF695 HACD2 WNT5B SDC1 MS4A18 EPS8 BUB1B SPTBN2 SAMD5 LDAH RHBDD2 USP12 ENO3 DHX9 FLOT2 CAPZB STK32B DTNA PRMT7 DDO CLEC7A EFL1 LCOR RNF34 CHST3 B4GALNT4 MLKL UPK1B CTNNA1 POLR3A MYO1C UXS1 CCNT2 XPOT RSBN1L SNX25 SLC4A1 TPO SMG9 STRN SPG21 XRCC5 RANGAP1 DCC DIDO1 GTF2E2 TMEM52B RAD51C POLR3D YBX1 MACROH2A2 BBS4 PRKCI UBE2W SDHAF3 ADAMTS5 PIGB ARMC2 LSM6 RECQL5 KDSR UBASH3A INTS14 COBLL1 KIAA0319L HOXB3 MYO5B TNRC18 CAPN7 CCT5 WDR18 VPS8 LTF R3HDM2 RIPPLY3 SYS1 TSPAN3 POLR2J POLR3G APOLD1 NEDD4L SI PRPF19 ZSCAN26 VRK3 BCAT1 HYCC1 GATB STAMBP MSX2 TUBB2A SMIM35 TRMT13 C3orf70 EFR3A ARHGAP42 CDH11 ZNF107 PCBD2 ARMCX5-GPRASP2 DENND1B ADGRA3 NPHP4 TMEM117 AQR NBPF26 RFC2 ALDH1A3 SREBF2 LAMA3 RANBP6 PTGIS LY6H PLXNB2 PAK3 CLHC1 EXPH5 ZNF432 C14orf132 FAAH ARMC3 SYT11 JPH1 PHF24 PAX5 MYADM SKOR2 CD276 UNC50 ANXA10 WNT10A PMF1-BGLAP DOK3 NIPAL1 WRN NEK3 C16orf96 RUFY4 ZFYVE9 GTF2F1 PIK3R2 MAP3K9 RFFL SAP130 ZBTB12 CCDC88A BMPR1B ZBED6 TTC17 DAP3 PLAT STX8 RGS22 RAPGEF6 CDH17 PTPRR EXTL3 NLRP14 ZNF275 DIAPH3 DST SENP7 ZG16B CHUK PNPLA1 TK2 CWC27 ARSB RPL3 RUBCN CHRM2 MAP7D1 MMAA IGFLR1 TNK2 OR10G3 ELP1 CHN1 PRB2 ECH1 HSPG2 SH2D3C ZFP82 AP4S1 GDF1 PTPRB CLEC6A GCK SLC41A3 IFIT2 LRRIQ3 KDR RGPD1 RTN1 C5orf58 KMT2C EFCAB12 KLHL3 UBAP1L SFSWAP CDC27 PRRC2B OTUD5 MICOS10-NBL1 C10orf67 OFD1 GYPB NPL MEIKIN RTN3 CYB5R3 NCS1 RPL36A COQ7 ACOT9 PCDH17 EFEMP1 MYLK4 ST20-MTHFS HIC2 WNT7B MUC5B WDR26 TMEM247 TP53BP2 SEMA6B SHROOM4 TCAF2 G3BP1 RGL1 MAPKAP1 CLDN7 GALC PDE1B ABCF2 KANSL3 ATP1A3 FGF2 CCDC167 MCHR2 UCN3 MISP3 RAD50 PDCD6 IMMP1L GTF3C4 PLEKHA3 TBC1D9B SOAT1 MOB1A CLEC17A NR3C1 TNNI3 ST3GAL3 MMP2 MPP1 FHIP2B SAA4 JPH3 PPP1R12A DCAF6 NXNL1 AVIL GABBR2 KLHL28 ADGRF4 INSYN2B ZNF536 POTEC PXT1 DAZ1 LARP4B KCNK12 TNNT2 CLDN4 FGD6 TRIM51 ZNF599 SMYD4 CLPX MFSD1 TBPL2 FAM53C EMP2 MYO5A FAM3C POMZP3 LPCAT1 EEA1 NDUFS6 DCBLD1 KRT32 SCEL LMX1B ALDH2 CPA1 SUZ12 BRD3 CARS1 LGR5 TIGD6 SLAMF1 NPIPB2 CFAP20DC DNAL4 MTMR10 NT5C3A HELLS TMC3 TMEM109 HCN1 POMK ANAPC5 RDH13 BAALC GNA14 RNF17 VCPKMT ETFB USH1C NEDD4 SLC45A4 TRAF1 PMVK EPC2 TMX1 TBC1D31 KBTBD2 UBE2G2 ZNF34 B3GNT2 MUC4 CEP120 AURKC SACM1L TUBGCP2 UBXN7 TUT4 EAF1 FCHO2 FAM228B BCL9L CHURC1-FNTB RGS9 NVL RNF214 ZNF483 PPT2 NIPAL3 EXOC6 SCG5 CRYL1 ITIH4 GOLT1A CAST GSTT2 KANSL1 ANO4 CDK11A PSMF1 ACTMAP GULP1 DUS2 PDLIM1 CYP2C19 ZNF780A ACTN3 RLN3 SYMPK
